Gene lists read by software from the paper's tables and supplementary files (Rummagene). Names were converted to human gene symbols, whatever the organism studied; row order is not kept.

Genes (25): CD68, ITGAM, HLA-DRA, ITGAX, MRC1, THBD, CCR7, CD79A, MT-CO2, CD163, CD55, CD19, CEACAM8, HLA-DPB1, CD8A, VSIG4, CD70, CD8B, HLA-DQB1, NOS2, IRF5, MS4A4A, CD1C, CD4, HLA-DPA1
Column: jcav13p2540.nxml--Biomarker
Caption: between GLUT1 expression and biomarkers of immune cells through GEPIA and TIMER databases (Table **2**)  Correlation analysis between SLC2A1 and biomarkers of immune cells in PAADCD19CD20CD70CD79ACD4CD8ACD8BCD25CD68CD11BNOS2IRF5COX2CD163CD206VSIG4MS4A4ACD16CD55CEACAM8ITGAMCCR7CD141HLA-DPB1HLA-DQB1HLA-DRAHLA-DPA1CD1CBDCA-4CD11C

Paper: PMC9174867
